Paper: PMC4453609
Gene lists read by software from the paper's tables and supplementary files (Rummagene). Names were converted to human gene symbols, whatever the organism studied; row order is not kept.

Column: bjc2014560x10.xls-Sheet1-HCT116_SMAD4
Caption: Click here for additional data file
Genes (84): WNT5B, FSHB, FOSL1, FZD2, CSNK1A1, MYC, CTBP2, WNT9A, WNT7B, EP300, FBXW11, FZD3, CCN4, WIF1, WNT11, TBXT, WNT2, FRAT1, PPP2CA, CSNK1D, LRP6, SOX17, SENP2, WNT16, FBXW2, CCND3, FOXN1, BCL9, WNT5A, RHOU, WNT7A, CSNK1G1, FZD5, FZD1, CTNNBIP1, PPP2R1A, WNT4, FBXW4, FZD4, WNT3, DVL1, GSK3A, WNT1, CTBP1, APC, WNT10A, DKK1, LEF1, SFRP1, NLK, DVL2, WNT6, TLE1, BTRC, WNT8A, LRP5, PYGO1, NHERF1, FZD8, CSNK2A1, DIXDC1, GSK3B, CCND1, FZD7, FGF4, FZD6, WNT2B, CXXC4, TLE5, NKD1, PORCN, PITX2, SFRP4, WNT3A, TCF7, FRZB, DAAM1, KREMEN1, AXIN1, TLE2, TCF7L1, CCND2, JUN, CTNNB1
